Paper: PMC9617435
Gene lists read by software from the paper's tables and supplementary files (Rummagene). Names were converted to human gene symbols, whatever the organism studied; row order is not kept.

Column: 13018_2022_Article_3364.nxml--Gene_name
Caption: by Jilin Kumei Biotechnology Co., Ltd. The sequence of primers is shown in Table **1**  Primer sequenceGAPDHReverse primerRUNX2COL1A1COL2A1SOX9COL10A1ALPOPNBMP-2BMPR-2SMAD4
Genes (8): COL10A1, COL1A1, COL2A1, GAPDH, RUNX2, SMAD4, SOX9, SPP1
